Paper: PMC4467107
Gene lists read by software from the paper's tables and supplementary files (Rummagene). Names were converted to human gene symbols, whatever the organism studied; row order is not kept.

Column: oncotarget-06-4677-s006.xlsx-Foglio1-Unnamed_12; oncotarget-06-4677-s006.xlsx-Foglio1-Unnamed_18
Caption: Figure S2D. The full list of these transcripts, with relevant information, is available in **Supplementary Table S5**
Genes (1528): GLT8D2, SAT1, STMN3, TFPI2, INSL3, PRSS8, TUBB2B, HBB, AIF1L, CD38, TSNAXIP1, CTNNA2, TMC4, NUBPL, LINGO1, CXCL6, TCEA3, SCGB1A1, ALDH1A1, CCNE1, SERINC2, OGN, ZNF285, ZFP90, CLDN15, PLEKHA4, HSD17B2, SERPINH1, CALML4, PTAR1, AQP9, AMY1B, TBC1D2B, LCP1, JSRP1, LYN, SCNN1B, CAPN9, ZNF486, ZFP36L2, TGFBI, RSL1D1, ANXA1, COL3A1, TTC14, MT1X, GTF3C5, DUSP23, SUSD6, FJX1, CPXM1, STMN2, STXBP2, ACOT13, CCL4L1, KCNG1, FAM156A, TNFRSF6B, RAB17, HABP2, PLLP, TSHZ3, RHOB, TNFRSF21, IGF1, FCER1G, TXNDC5, ISLR, ECM2, CCL21, CBLN1, ESPN, WDR49, FHL1, S1PR3, KIAA1671, WWC1, RASSF2, S100A7, C6, KLK12, ADAMDEC1, KCNN4, RGS4, EFS, H2BC21, NAAA, RAMP1, DRC9, EFNB3, ZEB2, FAM3C, COA3, GNG11, PDX1, PALM, ECEL1, NR1H4, EMP3, GFRA2, ANXA3, GSTM5, CASP3, LYPLAL1, ZDHHC1, MKX, GJA4, SGPP2, ST3GAL4, ARMC3, MYO6, EFHD1, BIK, EFEMP1, GBP1, BEX4, SPINT2, MMP23B, NMRAL1, XBP1, LPIN1, BTG3, MRPL54, APOO, LAMB1, NLGN1, AKAP14, MAP3K5, TSPYL5, MYCN, VWF, MEX3B, CFI, PDGFD, IL32, HLA-DRB5, NECTIN3, UPK1B, ALPL, RGS2, CSDC2, PCCB, THBS4, NR4A2, CDK12, TDRD9, HAVCR2, FREM1, COLEC11, CLIP3, ACACB, CD9, MFAP4, FOXA1, NME5, TTC29, ST6GALNAC1, CFAP144, HCLS1, KCTD14, IL4I1, GPSM1, BLZF1, CUX1, FBXO6, TWSG1, SLC25A38, ENPP5, ANK2, MAPK13, COL6A1, SFRP1, PON3, PARP12, NOXA1, WNT5A, OLFML2A, HMX2, DCN, MMP26, GJA1, TMEM231, HBA2, VASN, TFF1, CD7, CIRBP, SLC25A35, ELP3, EMILIN1, SLC7A5, EID2B, SLC25A51, KRT7, TM7SF2, TMEM98, SERPINA5, TXNDC17, CAPN12, AEBP1, LMOD3, LRIG1, ATP6V0E2, RPS15, COX5A, FASN, TNFRSF19, PMP22, WFDC2, MOB3B, EPAS1, ZCCHC24, FILIP1L, TTC21A, SLC11A2, CXCL9, BCO1, HSPA1A, TMEM106A, IL11RA, ENO1, ITLN1, PAM, DACT3, FBLN1, IDH1, NHERF1, NRTN, DENND5B, ZBBX, B4GALT1, HOXC6, ORM2, HLA-B, PNISR, NID2, MLLT11, N4BP2L2, CCDC34, EFHC2, GAPDH, RARRES1, GEM, IL20RA, LEFTY1, HOXB7, TOGARAM2, LMTK3, S100A4, BNIP3, HES4, PODXL, CCDC24, SMPDL3B, PCOLCE, PRSS23, PARP14, H4C3, CAPSL, CYP2J2, PNCK, NYNRIN, DKK3, PTPN20, ARX, NAP1L3, ASAP3, THBS3, THSD4, FOXD2, CACNB3, ANGPT2, TNFRSF17, SYTL4, FUT3, TRIB2, PPP1R14A, ZNF738, CAMTA1, MUC5AC, COL5A1, OVGP1, PROK2, PLOD2, GCHFR, ISG20, GSTA1, GSPT2, PXDN, IFI27, APOC1, VAMP8, HOXA11, TMEM101, TGFA, TSPAN8, KCNE1, PZP, FKBP10, PAEP, HOXB8, PDLIM1, FOS, MX1, CCDC74B, JAM3, TCF21, RBM47, PROM2, TGFBR3, SLC2A8, BEX5, CCNA1, COL6A2, PCDH18, GJB2, HLA-DMA, SCG5, FMC1, LOXL4, SIGLEC11, LRG1, CTSW, FOXN3, C1QTNF5, TIMP3, H4C12, HP, THY1, NUDT11, MESP1, GFPT1, ABLIM1, TRO, MUC20, ZDHHC9, MGP, SEMA6A, PDE7B, PLCXD3, CGN, PRSS35, MTFP1, DNAAF1, CRMP1, GSTM1, FOLR1, FPR1, KAZALD1, CLIC6, TMEM119, PPIL6, DNAJC15, SCGB3A1, FZD7, GATM, COL27A1, OLFML1, PSMA6, KRT8, DPY19L1, SLC16A9, ZNF593, NWD1, HSPH1, DNAH12, TMC5, SCARB1, TAGLN, VIPR2, APOD, FKBP14, GCNT3, NDUFA11, NPAS3, C7, PAFAH1B3, UBD, CALB2, WT1, LPAR3, LGALS4, FAP, SERPINA11, COX7A2, CTSK, COX17, MLPH, TMSB15A, NDUFB9, NKG7, QRFPR, PPP1R1B, NID1, EPCAM, UNC93B1, CLEC2B, AKR1B1, CYGB, IGF2BP3, BGN, ZCCHC12, SIGLEC16, PTH1R, ECHS1, MSRB3, HEPH, POC1B, SVEP1, ID3, DPYSL2, FOSB, UBE2J1, ALKAL2, HK2, KLF6, MMP10, ORM1, TMEM200A, SACK1E, C1QTNF1, RAB25, FERMT2, STC1, ELF3, CDC50B, SERPINA3, CLRN3, MUC16, CPA3, EDN3, CTSE, KLK11, AGTRAP, ROPN1L, NAALADL1, ABI3BP, SETBP1, DYNC2I2, ENC1, COL16A1, CETN2, CRISPLD2, EHF, PHKA2, HSD17B14, TPPP3, RMI1, RSL24D1, TKT, FOXN4, SEC11C, RECK, PODN, PGD, RPS19BP1, FLNC, GAS1, TSC22D3, KRT17, H3-3B, RGMA, DNAAF11, PDGFRA, RFTN2, HMOX1, RBFOX2, PLAAT3, FN3KRP, RAI2, CBS, PGAM1, HINT2, ETS2, PALMD, PECAM1, PIGR, SLC46A2, SYDE1, C1R, AXIN2, CRIP1, CYP24A1, GSTM3, ECI2, CRABP2, TMEM165, A4GALT, OVOL2, PLA1A, SFRP2, CHSY1, EFCC1, KLHDC8A, NR2F1, STX18, RASD1, RPA3, DDR2, CLDN10, SLC29A2, FUCA1, LRRC32, F13A1, TSPO, MORN5, JCHAIN, MAD2L1, HGD, ECHDC3, LTB, ANKRD37, TACSTD2, ACOX2, PTCH1, HSPB6, BMP6, ACSL4, ACTG2, PHYHIPL, PFKFB3, POU2AF1, CCND2, GHR, E2F5, CFAP45, SH3PXD2A, TRIM55, WDR45B, MARCO, UST, PKM, TCEAL2, LYZ, IGFBP7, ENY2, AMD1, ZFP36, WIF1, SERPINB1, SOX9, DNAI7, PHTF1, LSM4, ABCA6, BCAT1, PROS1, WASF3, UCP2, CDK5RAP3, SPATA18, ZNF682, P3H4, LEF1, STK32B, RBP1, PIGP, NTF3, RBM33, TUBB3, CLCA4, SMO, ENPP4, SLPI, PIM1, FAM156B, OSCP1, LRRC23, AGR2, RNF144B, GLDC, SYBU, F3, SLAIN1, FRZB, CCDC60, CLDN3, OMD, SLC12A2, LRP3, UBXN8, EIF4G3, FNDC4, FOXQ1, SPAG4, ZC2HC1A, MAPK6, ZNF135, CNRIP1, C1S, CTDSP2, NBL1, PPP2R2C, GZMB, COL1A1, DPYSL3, MCRIP2, LTF, FAM162B, CXADR, NPR2, MUC13, DIO2, MT1F, CYP26B1, CLDN1, PLPP2, SLC2A3, IDH2, IGFBP6, HEY1, CXCL2, PDZD2, RRAD, CA9, TJP3, CC2D2A, CLDN11, FAM174B, CYTH2, PAQR4, RGS1, IL18R1, PROM1, PBX3, IFI44L, DDIT4L, NISCH, S100A9, GLIPR1, NLGN2, BCAS1, CYB5R1, MAMDC2, PALLD, TCN1, FGFBP1, ENG, JAZF1, HOXB4, MGST2, ST14, PDGFRB, TMEM204, CAPS, CKMT2, DHCR24, ZNF385B, RGS10, GNG7, TM4SF4, UQCRQ, SPP1, PENK, SRPX2, TNC, ADGRA2, SLC50A1, DAPP1, KIF1A, SNAI2, STX19, TYRO3, CYBRD1, DNAI1, COL14A1, SLC26A4, MYOZ3, SEL1L3, VAV3, FAM149A, SPDEF, P3H3, HLA-F, OSBPL1A, SCNN1G, ISG15, OLFML3, CRACR2B, PRAME, LAMC2, CEACAM7, PTMS, CAMK2N1, SLC34A2, LEFTY2, PAPLN, FABP4, YAP1, CHI3L1, MAPK15, RPL34, WDR72, HAPLN3, VCAN, BAIAP2L2, CCNB2, COMTD1, CEP95, DENND6B, GPC4, MMP3, MAOA, DECR2, CLIC3, BACE2, PMEPA1, BAIAP2L1, C4BPB, MAGEH1, ECM1, ASRGL1, CMBL, EVA1A, CD99L2, EFEMP2, RIPK2, GLI2, CHST4, ALDOA, HOXB2, RND3, NAV3, PTGIS, LGALS1, SHROOM3, IRF8, SMAD3, IL2RB, DBNDD1, SAA4, CNPY2, RAC2, PLSCR4, OAF, H2AC25, REC8, AFAP1L2, IFI30, LTBP4, HOXD11, EPHX2, ELOVL4, FNDC5, CYP11A1, ACSL3, VNN1, CNTNAP1, RAB8B, SYTL1, SERPINE2, CAMP, NMT2, RAB3IL1, METTL27, TSPAN9, CNDP2, SYK, APLNR, PLAC9, KRT6A, MGST1, LRCH2, AIRE, CFB, SIX4, CCDC3, CEP70, DENND2D, TSPAN1, SDC2, TPM2, SMPDL3A, BCL2L1, ADHFE1, GPRASP3, MCOLN3, PPFIBP1, CD27, PRKD1, ATP6V1B1, LSAMP, CACNA1H, CMYA5, SPPL2A, ANXA2, TEKT2, INPPL1, CALD1, CBX6, SPEF1, KLK4, TMEM154, RAB11FIP1, MPZL2, HAGH, APCDD1, TGFB1I1, GAS6, STK26, GLYATL2, DOCK10, HS3ST1, STON1, WDR38, TCFL5, ZNF511, MPRIP, TRIM31, BSPRY, RASL11B, PAPSS2, CHST15, KLHDC9, KANK2, CLSTN2, GBE1, TMEM160, DPCD, SBSPON, DYNLT2B, KIT, CIB1, SNCAIP, GYPC, GSTA4, CD248, B4GALNT4, ABCC5, DPYSL4, SMARCD3, PRND, LAX1, PKHD1L1, SIVA1, HMGCR, BEX3, TFRC, HOXB5, ERO1A, PLS1, VWC2, PIP4K2A, ZBTB46, LAMC3, TBX3, GLA, RPS21, ACTA2, ELAPOR1, PITRM1, GPI, ACOT4, LRWD1, PLD1, ADCY3, LUM, SLC25A37, PRRG2, ROMO1, TUBA4B, LHFPL6, MYL9, KLF2, LOX, HES2, GRK5, CHGA, NSG1, RBP7, LRRC26, CXCL5, BASP1, FBLN5, RORB, TLE4, IFFO1, FSCN1, PFKM, PKD2, CAV1, RAP1GAP, CAPN13, MAF, GZMA, MECOM, PDCL3, CTSF, PGBD5, ESYT2, CAVIN1, DYNLT1, MNS1, NAPSA, CTSC, EPHB3, CCDC88C, KPNA2, GINS2, RAB31, PDZK1IP1, OPTN, EZR, CHST6, OSR1, CHMP1B, CDH1, IGFBP5, CEBPD, APOE, GP2, ARHGEF35, CEMIP, TIMP1, CAVIN3, FBXW9, MUC1, TSPAN5, BST2, MRPS28, OGDHL, SPRR2F, PROK1, HES1, TCEAL3, TAGLN2, HERPUD1, RBBP8, IRX3, COL6A3, AGPS, CCNO, ADARB1, SERPINB3, PSMB2, ROBO3, GADD45G, KCTD12, EPHB1, RRAS2, GALNT4, SKAP1, TMEM125, CTXN1, NSMF, S100P, ADAMTS5, PROCR, ENTPD3, FBP1, DCHS1, LYPLA2, IFIT1, GGCT, UGT2B11, PWWP3B, PAPSS1, PLEKHG4, TRH, FUT2, SMAP2, PLA2G7, CYP27A1, TMEM54, SERPINF1, FOXC1, RPP25, UGT2B7, TNNC1, PKD1L2, SSR4, SPARC, DAB2, CPQ, TRPM4, CDH3, CXCL8, PAQR8, TPSB2, FSTL1, CDC20B, CDC20, RAB36, GABRP, HOXA5, COL5A2, RUNX3, CPE, H2AC18, OLFML2B, PKNOX2, MATN2, PSMB8, MBNL2, NEFH, RARRES2, CXCL10, TEKT1, CITED4, PLAAT4, TFPI, FMOD, ADAP1, CAMK1G, RBM5, SLC35A3, HFE, ID1, TMEM158, RHOBTB3, CCDC146, RPS23, CA11, MAP7, PAM16, MORN2, FMO2, RDH10, TENM4, TRPC1, EDNRA, SLC35A5, ST6GAL1, CIMAP1B, LAMA4, ATOX1, UBE2C, PPP1CB, TMEM62, CH25H, CDS1, CD19, ASIP, HEYL, GSTM2, XDH, SPECC1, TMEM45A, LIPG, MS4A8, ATP6V1A, PRIM1, ADAMTS8, MYC, HSPA12B, IFI16, FZD4, S100A11, THBS1, DHRS9, BEST4, SFRP4, PAGE4, PRKCA, ALDH3B2, RELN, TRIM51, CSF3R, PCED1A, VASH1, COX7A1, UBE4B, PID1, PTGS2, CRTC3, HOXC8, CXCL1, SMARCA2, IGDCC4, ENO2, LAMA2, S100A8, SOX17, HBA1, TGFB3, ACAA2, DDAH1, MYH10, IQCN, STYXL1, SOX15, PSENEN, FAM43A, SCARF2, ST6GALNAC6, SPARCL1, CD34, ALPP, OCIAD2, VCAM1, HSPA2, ABHD17C, RSPH4A, SLC16A3, RIPPLY3, STN1, ZMYND10, RASEF, CFAP251, PTS, SULT2B1, KRTCAP3, SLC8B1, IQGAP2, RPL23, PEG3, PITPNM1, GPX8, TSPAN13, PSME2, FMO1, MYB, HLA-A, ANKRD35, HSPA1B, TCEAL4, PLAT, PDLIM3, GPC3, C3, NR5A1, PFKP, TUBB6, SRD5A3, MAP3K12, FRAT2, KHDRBS3, PRNP, HEY2, STXBP6, COL1A2, NEUROG2, GMDS, PITX1, STRBP, IGFBP3, CD93, ILDR1, PLPP7, SSPN, SLC2A1, ALPG, ZNF532, AGR3, TPSAB1, DEFB1, CXCL13, CCN1, TUBB4B, ITM2A, ZNF559, ITPRIPL2, CCN5, KCNK6, WNT2, GBP4, HOXA10, PARVG, TMEM100, CYBA, GSDME, GDF15, CD163, SCD5, IL1R1, ALDH1A2, DRC2, NDUFS8, RERGL, DNAJC10, HLA-G, NES, SLC22A17, CBLN4, ARHGEF10, ZBTB20, P3H2, FOXJ1, SFTA2, ALDH18A1, SIX5, RFTN1, NANS, IQUB, CSRNP1, TMEM26, VTCN1, GPNMB, MYO5C, TBX2, ZNF302, INHA, IDO1, PRICKLE1, ENPP3, SLC33A2, NDFIP2, RASL12, CEP55, MGARP, THBS2, PRKX, IRS1, CDH2, UPK3B, PIM2, VWA3A, DNAI3, SUSD3, FHL2, AKR1C3, CALCRL, TNFRSF12A, HERC5, SEMA3B, CCN2, ME2, RPGR, CLEC11A, HMGCL, ANGPTL5, OCEL1, SCGB2A2, TM9SF2, GPX1, AOX1, TMEM139, EYA2, ARMCX1, MYH11, GNLY, CFD, MTMR11, RGL1, AQP5, KIAA1210, AQP11, CDR2L, PIEZO1, SELENOP, ANGPTL2, IL1B, ACKR1, PSMA3, COL7A1, KAT2A, TBC1D4, TIPE1, PCSK5, SOCS1, A2M, IGLL1, EGLN3, TIMP2, RPRM, NDUFB6, DLG4, TESC, PPP1R14C, C1QC, ELK1, PRTFDC1, CFTR, CCDC17, PKDCC, CLDN7, KCNK1, P3H1, CXCL12, ANAPC4, MMRN1, HTRA1, CD74, HOXA9, TAF10, FAM181A, NPTX2, SFN, CORO1B, SCGB1D2, SOX18, OLFM1, GPRASP2, KCTD15, PPM1F, LTBP2, DMBT1, MAOB, PDGFRL, CAPN5, UCHL1, PIR, LRRC17, ANTXR1, DSTYK, FBLN2, ACSL5, MAP3K20, CHSY3, CFAP52, SOCS2, EPDR1, RASIP1, GPR162, DHRS2, BHLHE40, CLXN, FAM81A, PGK1, CLDN22, SAR1B, BAMBI, TENT5C, LDLRAD1, BEX2, AMHR2, DNAJC12, SIGLEC10, SLC5A1, PAMR1, ITM2C, MMP11, RASSF7, DHRS7B, CPZ, FLNA, PRICKLE2, CRB3, TUBB2A, HLA-DMB, MPPED2, GSTP1, HIGD1A, MAL2, PI3, CCDC14, SMOC2, MAMLD1, SRGN, NFIX, PTK7, COX7B, CYYR1, SGCE, NAMPT, APOA1, C4BPA, PLAUR, RNF183, CHST7, LRRC46, CD79A, TENT4A, PTPRD, MSRB1, CPXM2, TMPRSS3, SAXO2, HEBP1, P4HA1, ASCL1, SPOCK1, SIDT2, AXL, NELL1, CPSF4, KRT13, LRATD2, MAL, CCDC6, TPI1, TC2N, PLAC8, PDK4, DNAJC22, SRPX, PRRT1, CDH11, FAM107B, PPT1, LCN2, ABRAXAS1, WIPI1, SORT1, SLC7A1, DAPK1, NUPR1, MSX1, CTSH, RSPH1, CLIC5, PLEKHB1, CST1, CA12, CITED2, DSC2, CCL5, PHLDA1, SLC46A3, ASF1B, NKD2, PRF1, MTX3, BIVM, MALL, SLC39A14, SMARCA1, CDHR4, MYCBP2, COL15A1, FXYD6, NR2F2, PLCG2, LDHA, KYNU, ST13, COL4A1, AIFM1, CTNNAL1, STAT1, POP5, E2F7, GREM2, OSBPL5, RERG, PPM1G, DNAJA4, TNFSF10, H2BC5, WDR54, EGR1, GCLC, TFF3, SPA17, HS3ST3A1, GRIA2, HES6, EFHC1, WNT7A, PERP, FHL3, HOXB6, MFSD6, FAM3D, HOMER2, ADAMTS9, SCGB1D4, BNC2, LRP4, LANCL2, ZFPM2, FOXL2, CEACAM6, DCDC2, SCD, DUSP1, ZNF462, IFI6, ODAD4, WARS1, IRS2, RCBTB2, MAG, TYROBP, SHC1, LDB2, ANKRD29, SGK1, ANO4, CAPN6, SRSF6, ENPP2, CFAP221, DENND2A, ADCY9, CLDN5, DMKN, PCBD1, DHRS3, RPS7, LRTOMT, NDN, C2CD4B, CTSV, CTIF, BCAR3, CYB561D2, CYB561, DACT1, FLRT2, FAM89A, MXRA5, ADRB2, PIP, SULF2, NLGN4X, TRNP1, MRPS6, ANO6, MMP12, TXNDC15, NKX2-2, MANF, BOLA2, BTG2, ST6GALNAC2, DYNLRB2, RAPGEFL1, WLS, RBKS, JAM2, NUDT5, IQCK, STC2, NUP62CL, RNASET2, HCST, AMY2A, WFDC1, SPON2, COBL, ENPP6, RILPL1, EHD2, ZNF641, HMGA1, BHLHE41, MRGPRF
